Paper: PMC4209207
Source: Rummagene, which extracts columns of genes from supplementary tables. Genes are given as human symbols even where the study used another organism, and not in the table's order.

Column: v1.xml-Table_4-Gene
Genes (20): ALOX12 ALOX15B ALOX5 CLCA1 CSF2 DEFB1 IL10 IL17C IRAK2 LIG4 LMAN1 MBP MEFV MIF MUC6 NCF4 SERPINB3 SOD3 STAT4 TWF2
